Source: Rummagene, which extracts columns of genes from supplementary tables. Genes are given as human symbols even where the study used another organism, and not in the table's order.

Genes (9): CD226, IKZF1, IRF5, NKX2-3, ORMDL3, PTPN22, PTTG1, STAT4, TNIP1
Column: v1.xml-Table_1-Gene

Paper: PMC3535539
